Paper: PMC4133264
Gene lists read by software from the paper's tables and supplementary files (Rummagene). Names were converted to human gene symbols, whatever the organism studied; row order is not kept.

Column: pone.0104966.s001.docx-0-Gene
Caption: **Table S1**  This table contains the 366 single nucleotide polymorphisms (SNPs) analyzed in our study.(DOCX)  Click here for additional data file
Genes (38): BMP10 BMP4 BMP15 MSTN BMP7 BMP5 GDF6 LRP5 GDF3 WNT10B LRP6 GDF7 BMP3 BMP6 GDF10 ANKH WNT4 AXIN1 GDF11 NOG GDF1 TNFSF11 WNT7A GDF15 BMP1 WNT2 GDF5 WNT11 WIF1 RUNX2 WNT6 WNT16 GDF2 BMP2 WNT3 PSMB9 GDF9 BMP8B
